Paper: PMC12590886
Gene lists read by software from the paper's tables and supplementary files (Rummagene). Names were converted to human gene symbols, whatever the organism studied; row order is not kept.

Column: 12711_2025_Article_1014.nxml-Table_1-Gene_Name
Genes (9): APCDD1, BOK, CSAD, NAB2, OPRL1, PRKACB, PTGR1, SFRP1, TXNDC15

Column: 12711_2025_1014_MOESM2_ESM.xlsx-Table_S5-Unnamed_4
Genes (476): A2M, AASS, ABCC10, ABCG1, ABHD2, ABTB2, ACP2, ACP5, ACSM3, ADAM8, ADAMTS19, ADGRG1, AEBP2, AFAP1L1, AHCYL1, AKAP7, ALDH4A1, ALKBH4, ALPK1, ANKRD28, ANKS1A, ANXA13, APBB1IP, APCDD1, APOBEC3B, AQP9, ARGLU1, ARHGAP20, ARHGAP30, ARHGEF39, ARSK, ART3, ASAH1, ASB15, ASIC1, ATG2A, ATP6V1G1, ATP8A1, BANK1, BATF3, BBS9, BDKRB2, BOK, C17orf75, C1RL, C2, C4A, CADM1, CALCOCO1, CALCR, CAPZA2, CASQ2, CCDC80, CCNB1, CCND3, CCR8, CD109, CD163, CD180, CD2, CD209, CD274, CD48, CD68, CDC42EP4, CDCA3, CDH6, CDK1, CDPF1, CDS2, CEP128, CFAP161, CFP, CGAS, CHRM2, CHRNA10, CHRNA9, CHST9, CLEC12B, CMBL, CMPK2, CMTR1, CMTR2, CNDP2, CNP, COL16A1, COL1A1, COL1A2, COL4A2, COL5A1, COL8A1, COMMD3, COX4I1, CPSF6, CPZ, CSAD, CTH, CTSB, CTSZ, CTTNBP2, CTTNBP2NL, CYFIP2, CYYR1, DAPP1, DBT, DCHS1, DDC, DDO, DGKD, DHX38, DHX58, DIO2, DNAJB14, DNAJB4, DNAJC11, DNAJC7, DOCK8, DPH2, DYNC2I1, EDDM3B, EFS, EIF2AK2, EIF2B4, ELOVL4, ELP1, EMB, EPHB4, EPSTI1, ERLEC1, ESM1, ESRRG, ETV7, EVA1B, EVA1C, EXOSC6, EXPH5, F3, F5, FAABTP, FADS3, FAF1, FAM13A, FAM193B, FAXDC2, FBXO34, FBXW11, FCSK, FGF2, FHIP1B, FKBP1B, FOXN3, FRRS1, FYB1, G3BP1, GABRG1, GADD45G, GALR1, GAS2, GATA3, GBP2, GDPD5, GIMAP4, GIMAP8, GLDC, GLG1, GLO1, GM2A, GNA14, GPAT3, GPATCH4, GPC3, GPCPD1, GPRC5D, GRAMD4, GRID2IP, GTF3C2, GTSE1, GUSB, H2AZ1, HABP2, HCN1, HERC5, HK2, HK3, HLA-DRA, HLX, HMMR, HNRNPDL, HNRNPL, HOXB3, HPN, HPS3, HPS5, HSPA1L, HUS1, IGFBP2, IGSF6, IKZF2, IL10RB, IL1R1, IL7R, IMMP2L, ING2, IRAG2, IRF7, IRF8, IRF9, ITGA11, ITGAL, ITGAM, ITGB2, ITK, JAM2, KATNBL1, KBTBD6, KCNJ2, KCNQ4, KIAA0586, KIT, KLHDC8B, KLHL10, KLHL25, KLHL30, KLRG1, KMO, LARP4, LASP1, LCORL, LDAH, LGALS3BP, LIPT2, LMCD1, LPIN1, LPL, LRIF1, LRRFIP1, LRRIQ3, LSR, LY6G6C, LYSET, MAFA, MAP2, MAP2K6, MAP3K2, MCUB, MED12L, MED17, MED8, MEGF9, MEIOC, MERTK, METTL21C, MFRP, MFSD6, MID1, MIGA2, MMRN1, MOV10, MPP2, MPV17, MRPS18B, MSH2, MSH6, MSR1, MT1A, MTSS2, MTUS1, MX1, MX2, MYCL, MYO1D, NAA16, NAB2, NBAS, NCAPH, NDEL1, NDUFS5, NEO1, NKAPD1, NLRP3, NMI, NOL8, NOS3, NOSTRIN, NOTCH4, NPR3, NPTXR, NREP, NRSN1, NRXN1, NT5DC1, OGFOD1, OGN, OLFM3, OLR1, OPRL1, OPTN, ORC1, OSBPL7, P2RY11, PALM2AKAP2, PDCD1LG2, PDE7A, PDE9A, PDLIM7, PDZRN3, PEAR1, PEG10, PER1, PFDN4, PIGB, PIP5K1A, PJA2, PLB1, PLK1, PLXNC1, PNPO, PPA2, PPARGC1A, PPP1R27, PPP1R3B, PPP6R2, PRELID2, PREPL, PRKACB, PRKCA, PRKG1, PRPF4, PRPSAP1, PRRG1, PRRG4, PRSS8, PSMA5, PTGFRN, PTGR1, PTP4A3, PTPN6, PTPRC, PTPRJ, PWWP3B, QRICH1, QRSL1, QTRT2, RAB31, RCOR3, REV1, RGS8, RHBDF2, RHPN2, RIPOR1, RNASEL, RNF4, RPA2, RPL5, RRAGA, RSAD2, RWDD3, SAAL1, SAMSN1, SANBR, SCIMP, SCIN, SELENOI, SELL, SEMA5A, SEMA6D, SERPINB1, SERPINE1, SERPINE2, SFRP1, SFRP4, SFXN1, SHISAL2A, SHLD1, SLAMF6, SLC15A3, SLC16A6, SLC1A1, SLC20A2, SLC22A15, SLC22A3, SLC25A3, SLC25A41, SLC29A1, SLC2A5, SLC30A2, SLC35F1, SLC38A4, SLC7A1, SMIM14, SNAI2, SOAT2, SOX13, SPATA18, SPECC1, SPI1, SPRY1, SRRM3, ST8SIA2, STARD6, STC2, STX11, SUGT1, SURF6, SUSD1, SUSD5, SWAP70, SYK, TAF1C, TAF8, TARS1, TBC1D5, TBPL1, TES, THBS1, THBS4, THG1L, THUMPD2, TIMD4, TKT, TLL2, TMEM156, TMEM255A, TMPPE, TMSB4X, TMUB2, TP53BP2, TPX2, TRAFD1, TRAM2, TREM2, TRIM21, TRIM22, TRIM26, TRIM38, TRIM47, TRIP10, TRPC6, TSPAN5, TTF2, TXNDC15, UBAP2L, UBE2E2, UBE2T, UBXN4, UGCG, UPK1B, URB1, UROS, USF3, USP46, VASH2, VAV1, VCF1, VILL, VMO1, VPS72, VWA5A, WDR41, WEE2, WFDC1, WFIKKN2, WSB2, WTAP, XIRP2, YPEL2, ZBTB2, ZBTB25, ZC3H12D, ZDHHC2, ZMIZ1, ZNF385A, ZNF454, ZNF473, ZNF697, ZNHIT3

Column: 12711_2025_1014_MOESM2_ESM.xlsx-Table_S10-Unnamed_1
Genes (1399): AACS, ABCB10, ABCC9, ABCE1, ABHD11, ABHD12, ABHD13, ABHD17B, ABR, ABRAXAS2, ACAA1, ACACA, ACBD4, ACCS, ACCSL, ACKR1, ACKR5, ACLY, ACO1, ACSF2, ACTB, ACTN1, ACTR10, ACVRL1, ADAM17, ADAMTS10, ADAMTS12, ADAMTS15, ADAMTS2, ADCY5, ADCY6, ADD1, ADGRA2, ADGRL2, ADGRL4, ADIPOQ, ADNP, ADNP2, ADSL, ADSS2, AEBP1, AFF4, AGO1, AGO4, AGPAT1, AGT, AIF1L, AIFM2, AIMP1, AIMP2, AJUBA, AK4, AKAP12, AKIRIN1, AKR1A1, AKT2, ALG14, ALG2, ALKBH1, ALKBH6, ALKBH7, AMOT, AMOTL2, AMPD2, ANGPTL2, ANKLE2, ANKRA2, ANKRD49, ANO6, ANXA2, ANXA6, AP1S1, AP1S2, AP2A2, AP4E1, APCDD1, API5, APLP1, APOE, APPL1, AR, ARF6, ARFGAP3, ARFGEF1, ARHGAP1, ARHGAP22, ARHGAP23, ARHGDIA, ARHGDIB, ARHGEF12, ARHGEF2, ARID2, ARK2N, ARL4D, ARL5A, ARL6IP4, ARL8B, ARMC8, ARMCX2, ARPC1B, ARRB2, ARRDC1, ARSA, ARSL, ASAP3, ASB3, ASNS, ASPH, ASRGL1, ASXL2, ATAD1, ATAD2B, ATE1, ATG14, ATG16L1, ATG4A, ATG5, ATMIN, ATOH8, ATP1B1, ATP6AP2, ATP6V0A2, ATP7A, ATPAF2, ATR, ATRIP, ATRN, AZI2, B4GALNT1, B9D2, BACH1, BANP, BCAP29, BCDIN3D, BEX3, BGN, BIN3, BIRC6, BLOC1S6, BLVRB, BLZF1, BMF, BMPR2, BNIP1, BNIP2, BOC, BRAF, BRAP, BRMS1L, BTBD1, BTBD19, BTF3L4, BTG1, BUB3, C11orf58, C17orf75, C1QTNF1, C3orf70, C5orf15, C5orf22, C6orf120, C7orf25, C9orf40, CAB39, CACHD1, CACUL1, CALM1, CALML4, CAMK1, CAMK2D, CAMLG, CAPNS1, CAPZA2, CARNMT1, CARS2, CASD1, CAST, CAVIN1, CAVIN3, CBLL1, CBX4, CCDC106, CCDC25, CCDC28A, CCDC69, CCDC80, CCDC90B, CCN1, CCND2, CCNT2, CCNY, CCNYL1, CCSER2, CD247, CD248, CD276, CD320, CDADC1, CDC16, CDC25B, CDC27, CDC37L1, CDC42EP5, CDK18, CDK2AP2, CDKL5, CDKN1A, CDKN2AIP, CDR2L, CEBPA, CELF1, CENPK, CEP120, CEP170B, CEP192, CERCAM, CERS2, CERS4, CFD, CFL1, CFL2, CHCHD3, CHID1, CHM, CHMP2A, CHRDL1, CHRNA1, CHST12, CHST2, CHUK, CIAO1, CIDEC, CIPC, CKB, CKS2, CLCN6, CLEC3B, CLINT1, CLIP1, CLIP3, CLMP, CLOCK, CLPX, CLTA, CMPK1, CMTR2, CNBP, CNEP1R1, CNIH4, CNN1, CNN2, CNOT10, CNOT7, CNOT8, CNPY3, CNTROB, COL14A1, COL15A1, COL16A1, COL1A1, COL3A1, COL4A2, COL5A1, COL5A2, COL5A3, COL6A1, COPS8, COPZ2, COQ2, CORO1A, CORO1B, CORO2B, COX4I2, COX6A1, COX8A, CPD, CPEB3, CPXM1, CPXM2, CRBN, CRCP, CREB3L1, CRELD2, CRLF1, CRLF3, CRLS1, CRPPA, CRTAP, CSDE1, CSF1, CSGALNACT2, CSNK1A1, CSRP1, CSRP2, CTRC, CTSL, CTSW, CTTN, CUL3, CUL5, CUTC, CYB5R3, CYBA, CYLD, CYP2S1, CYP4B1, CYP4V2, DACT1, DARS1, DBI, DBNL, DCAF10, DCAF17, DCBLD1, DCP2, DCPH1, DCPS, DDAH2, DDHD2, DDX1, DDX18, DDX20, DDX46, DENND10, DENND5B, DERL2, DGAT2, DHRS4, DHX29, DHX32, DHX36, DLD, DLG4, DMXL1, DNAAF2, DNAJA2, DNAJC27, DNAJC9, DNM1, DOK1, DPM2, DPP7, DR1, DTWD1, DTWD2, DUSP6, EBAG9, ECHDC1, ECHDC2, ECHDC3, ECM1, EDEM3, EDNRA, EFCAB14, EFCC1, EFNB1, EFR3A, EFS, EGFL8, EHD2, EIF1, EIF1AX, EIF2A, EIF2B3, EIF4A2, ELOVL1, ELOVL5, ELOVL6, ELP2, EMC3, EMC7, EMILIN1, EML2, EMP3, EMSY, ENO1, EPC1, EPHX2, EPS15, ERCC6L2, ERCC8, EREG, ERF, ERLEC1, ERRFI1, ESYT1, EVC, EXOSC7, EXOSC8, EXT1, EYA4, FAABTP, FABP4, FAH, FAM117A, FAM120A, FAM135A, FAM13B, FAM151B, FAM180B, FAM199X, FAM8A1, FAN1, FASN, FAXC, FBLN1, FBLN7, FBXL19, FBXL20, FBXL5, FBXO17, FBXO21, FBXO22, FBXO30, FBXO7, FBXW9, FCN2, FDXR, FEM1B, FEM1C, FES, FGFR1OP2, FGFRL1, FGR, FIGN, FILIP1, FKBP10, FKBP9, FMC1, FMOD, FNIP1, FOXC1, FOXP4, FPGT, FSCN1, FSD1L, FYN, FYTTD1, G3BP2, G6PD, GABPA, GALC, GALK1, GALNS, GALNT16, GALT, GAPVD1, GAS2L1, GAS6, GATD1, GCLM, GDI1, GEM, GEMIN2, GEMIN5, GEMIN8, GET1, GFOD2, GGT7, GIPC1, GIT1, GLIPR2, GLMN, GLO1, GNAI2, GNG10, GNL1, GNPAT, GNPDA2, GOLM2, GOT2, GPR108, GPR137, GPR155, GPX4, GRINA, GRK6, GRSF1, GSDMD, GSN, GSPT1, GTF2B, GTF3C3, GTPBP3, GYG1, GYG2, H2AJ, HAPSTR1, HBS1L, HCCS, HCFC2, HDAC2, HEATR6, HEBP1, HECA, HECTD1, HERPUD1, HES6, HIPK1, HK1, HLX, HMG20B, HMGCS1, HNRNPLL, HOMER1, HOOK3, HOXB2, HOXC10, HOXC8, HOXD8, HRH4, HS1BP3, HSD17B8, HSPA12A, HYI, ID2, ID3, IDE, IDH1, IER5L, IFT122, IFT172, IFT20, IGFBP4, IGSF8, IL17RA, IMMP1L, IMPDH1, INO80C, INPP1, INTS13, INTS14, IP6K2, IPO11, IPO7, IPO8, IREB2, ISLR, IST1, ITCH, ITGAV, ITGB1, ITGB5, ITIH5, ITM2C, ITPA, JCHAIN, JDP2, JMJD8, JUNB, KANK2, KANSL2, KATNAL1, KBTBD12, KCMF1, KCNAB1, KCTD11, KCTD3, KDELR3, KDM3A, KDM7A, KIF1B, KIF7, KIFBP, KLB, KLF2, KLF7, KLF9, KLHDC2, KLHL24, KLHL41, KLHL7, KMT5A, KPNA1, KPNA5, KRCC1, L1CAM, LACTB, LACTB2, LAMP2, LAPTM4A, LARS1, LASP1, LAYN, LDHB, LEMD3, LEPROTL1, LGI4, LGR4, LHPP, LINS1, LMAN1, LMAN2, LMBRD1, LMBRD2, LMF2, LMNA, LNPK, LNX2, LOXL1, LOXL2, LPCAT1, LRPPRC, LRRC2, LRRC58, LRRC66, LRSAM1, LSM14A, LSP1, LSS, LTAP1, LTN1, LUC7L2, LZTR1, LZTS2, M6PR, MAIP1, MAP1LC3B, MAP3K20, MAP4K3, MAP4K4, MAPK6, MAPK8, MAPK8IP1, MAPK9, MAPKAPK5, MAPRE1, MAPRE2, MARCHF3, MARCHF5, MARCHF7, MARCKSL1, MARK1, MARK3, MAU2, MAX, MBD2, MBNL1, MBOAT7, MBTD1, MCCC1, MCRIP1, MDFIC, MDM2, MED13, MED17, MED23, MEIS3, MEMO1, MEOX1, METAP2, METTL16, METTL26, MFAP2, MFAP3, MFF, MFN1, MFSD8, MGAT3, MGAT4A, MGMT, MGST3, MICAL1, MICU2, MIER2, MIER3, MIMS2, MINK1, MINPP1, MIOS, MKLN1, MKRN2, MLF2, MLLT10, MMADHC, MMGT1, MMP14, MMP19, MMP23B, MMP28, MOB1B, MOB4, MOCS2, MON2, MORF4L1, MOSMO, MOSPD3, MPZL1, MRAS, MROH1, MRPL11, MRPL19, MRPL3, MRPL45, MSI2, MSL2, MT-CO1, MTDH, MTHFR, MTM1, MTMR1, MTMR10, MTMR9, MTURN, MTX3, MVP, MXD1, MXD4, MXRA8, MYDGF, MYF5, MYH11, MYH14, MYH8, MYL12A, MYNN, MYO1C, MYO9B, MYOC, MYOT, MYPN, N4BP1, NAA15, NAA16, NAA30, NAA35, NAA50, NAB2, NADSYN1, NAF1, NCKAP1, NCOA3, NDE1, NDN, NDOR1, NDRG1, NDUFS1, NEB, NEK7, NFKB2, NFKBIE, NFYB, NHLRC2, NID2, NIF3L1, NIP7, NIPSNAP2, NLK, NMD3, NME1, NMNAT1, NOC3L, NOL10, NOP53, NPR1, NPTN, NQO2, NR2C1, NR2C2, NR4A1, NSD2, NSUN3, NT5DC3, NUDT12, NUDT21, NUDT22, OAF, OBI1, OCEL1, OCIAD2, OCRL, OGA, OIP5, OLA1, OLFM2, OLFML2A, OLFML2B, OLFML3, OPA1, OPTN, ORAI2, ORAI3, ORC3, ORMDL3, OSBPL1A, OSBPL5, OSBPL9, OSGIN2, OSTM1, OTUD3, OTUD5, P2RY1, P3H1, P3H3, P3H4, PACSIN2, PAFAH1B1, PAFAH1B3, PAK2, PALM, PARG, PATL1, PBDC1, PBRM1, PC, PCBD1, PCDHGA4, PCMT1, PCMTD1, PCNP, PCOLCE, PCYOX1L, PDE12, PDE4D, PDE9A, PDGFRL, PDIA4, PDIA6, PDIK1L, PDLIM3, PDLIM5, PDPK1, PDPR, PDS5B, PEF1, PELI2, PENK, PEPD, PEX11A, PEX13, PEX2, PEX6, PEX7, PFKL, PFKM, PFKP, PGAM1, PGAP3, PGD, PGGHG, PHACTR1, PHC3, PHF10, PHF19, PHKA1, PHKB, PHLDA1, PHLDA2, PHTF2, PIAS2, PIAS4, PIDD1, PIEZO1, PIGA, PIGC, PIGN, PIGW, PIK3C3, PIK3R4, PIM3, PIP4P1, PJA1, PKIA, PKIG, PKN2, PLAAT3, PLAT, PLAUR, PLCB3, PLCD3, PLD2, PLEKHO1, PLIN1, PLK3, PLOD3, PLP2, PLPBP, PLVAP, PLXDC1, PLXNA3, PMAIP1, PNRC1, POFUT4, POLD1, POLD2, POLDIP3, POLR2M, POLR3A, PON3, PPARD, PPARG, PPFIBP1, PPIB, PPM1A, PPM1L, PPP1CB, PPP1CC, PPP1R15B, PPP1R18, PPP1R3E, PPP1R9B, PPP2CA, PPP2R2A, PPP2R5E, PPP3CB, PPP6C, PRAM1, PRDX1, PRDX4, PRELID1, PRKAA1, PRKAA2, PRKAR2B, PRKCE, PRKCSH, PRMT3, PROM1, PRPSAP1, PRR5, PRR5L, PRRX2, PRXL2A, PRXL2C, PSAT1, PSEN1, PSMA4, PSMA6, PSMD7, PTBP2, PTCD3, PTGES, PTGR1, PTP4A2, PTPN3, PTPN4, PTPRCAP, PTPRS, PTRH1, PTTG1IP, PUM1, PUM2, PYCR1, PYGL, PYGO1, PYM1, QDPR, QKI, QTMAN, R3HDM1, RAB10, RAB11FIP5, RAB18, RAB3GAP1, RAB43, RAB6A, RAB7A, RABEP2, RANBP6, RANBP9, RAP1GDS1, RAP2C, RARG, RARRES2, RARS1, RB1, RBAK, RBBP9, RBCK1, RBM48, RBM5, RBMX, RBPMS, RBPMS2, RC3H2, RCE1, RCHY1, RCN2, RCOR3, RDH14, RDX, RECQL5, REEP4, REEP5, RELL1, REPS1, RETSAT, RFX2, RGMA, RGS16, RGS19, RGS4, RHBDD2, RHEB, RHOB, RHOT1, RIC8B, RICTOR, RILPL2, RIOK3, RLIM, RMP64, RNF11, RNF111, RNF13, RNF139, RNF14, RNF141, RNF144A, RNF146, RNF170, RNF181, RNF7, RNGTT, RNH1, RNMT, RNPEP, RORA, RPL3, RPP30, RPRD1A, RPRD2, RPRM, RPS6KA3, RPS6KC1, RPUSD4, RRAGC, RRBP1, RSBN1, RSU1, RUFY3, RUSF1, RWDD4, RXYLT1, RYK, S100A1, S100A10, S100A11, S100A6, S1PR2, SAR1B, SARAF, SBNO1, SCAMP1, SCD, SCRN2, SCRN3, SCYL3, SDC3, SDR16C5, SEC11C, SEC22A, SEC61A1, SEC61B, SECISBP2, SEL1L, SELENOT, SENP2, SENP8, SEPHS1, SEPSECS, SEPTIN2, SERHL2, SERINC3, SERPINH1, SETD5, SFRP1, SFRP2, SFXN3, SGPP1, SGSH, SH3BP2, SH3GL1, SH3GLB1, SH3GLB2, SHC1, SHKBP1, SHOC2, SHPRH, SIAH1, SIGMAR1, SIM1, SIX4, SIX5, SKP1, SLAIN2, SLC11A2, SLC12A2, SLC12A7, SLC1A5, SLC22A17, SLC25A17, SLC25A22, SLC25A3, SLC26A11, SLC33A2, SLC35A5, SLC35D1, SLC35E2B, SLC35F5, SLC35G1, SLC35H1, SLC37A3, SLC38A10, SLC38A2, SLC38A9, SLC39A13, SLC39A14, SLC39A7, SLC46A1, SLC49A3, SLC4A2, SLC7A2, SLC9A6, SLIT3, SLMAP, SLN, SMAD6, SMG1, SMNDC1, SMO, SMPD2, SNAI2, SND1, SNED1, SNX14, SNX15, SNX33, SOCS3, SOD3, SON, SORL1, SOS1, SP3, SPAG9, SPARC, SPCS2, SPINDOC, SPIRE1, SPOUT1, SPPL2A, SPPL3, SPRTN, SPRY3, SPRYD3, SPSB1, SPTAN1, SRC, SRPRB, SRPX, SRSF9, SSC5D, SSR1, SSR3, ST3GAL4, ST7L, STAM, STAMBP, STAT6, STAU1, STEAP3, STK16, STK17A, STK26, STRADB, STRIP2, STRN3, STT3B, STYX, SUCLA2, SUDS3, SULT1A3, SUPT4H1, SUV39H2, SYDE1, SYNRG, SYPL1, TAB2, TADA1, TAF5, TAF9B, TAGLN, TALDO1, TAPT1, TBL1XR1, TCAF1, TCAIM, TCEA2, TCIM, TCTA, TDG, TEAD1, TEFM, TERB1, TEX10, TFB2M, TFE3, TGFB2, TGFBI, TGM2, THAP12, THUMPD3, THY1, TIA1, TIAL1, TIMP1, TINAGL1, TIPRL, TKFC, TKT, TLCD4, TLE3, TLK2, TLN1, TLNRD1, TM2D2, TM2D3, TM9SF2, TMA16, TMCO1, TMED10, TMED3, TMED7, TMEM106A, TMEM106B, TMEM106C, TMEM126B, TMEM128, TMEM131, TMEM134, TMEM168, TMEM170B, TMEM181, TMEM182, TMEM185A, TMEM203, TMEM205, TMEM209, TMEM33, TMEM38B, TMEM39B, TMEM41A, TMEM41B, TMEM45A, TMEM53, TMEM59, TMEM64, TMEM87A, TMSB10, TMX1, TMX3, TMX4, TNFAIP3, TNFSF12, TNK2, TNKS, TNKS2, TNPO1, TNS3, TOMM20, TOMM70, TOPBP1, TOR1AIP1, TPP2, TPPP3, TRAF6, TRAK2, TRAM2, TRAPPC13, TRAPPC8, TRIM23, TRIM47, TRIM62, TRMT10C, TRMT1L, TRMT5, TRMT6, TRPV2, TSEN34, TSLIG3A, TSNAX, TSPAN15, TSPAN3, TSPAN31, TSPO, TTBK2, TTC17, TTC33, TUSC1, TUT4, TXNDC15, TXNDC5, TYSND1, UBE2A, UBE2B, UBE2D3, UBE2G2, UBE2V1, UBE3A, UBE3D, UBLCP1, UBR1, UBR2, UBXN2A, UCHL5, UCP2, UGGT1, UGP2, UHMK1, UNC119, UPRT, UQCRC2, URI1, USP25, USP37, USP38, USP47, USPL1, UTP15, VASN, VAT1, VAV2, VCL, VCPIP1, VEZF1, VIM, VPS13D, VPS16, VPS26C, VPS29, VPS36, VPS37A, VPS50, VSTM4, VTA1, WAC, WBP1, WBP2, WDCP, WDFY2, WDR36, WDR44, WDR47, WDR7, WDR77, WDR82, WFS1, WNT5B, WSB2, WTAP, WWP1, XIAP, XPC, XPNPEP3, XRN1, XYLT2, YARS2, YIPF4, YIPF5, YIPF6, YPEL5, YWHAQ, ZBTB6, ZC3H7A, ZCCHC8, ZDHHC17, ZDHHC4, ZFAND5, ZFP36, ZFTA, ZFYVE21, ZFYVE9, ZKSCAN8, ZMAT3, ZMPSTE24, ZMYM6, ZMYND11, ZMYND8, ZNF106, ZNF12, ZNF140, ZNF185, ZNF189, ZNF207, ZNF213, ZNF236, ZNF24, ZNF248, ZNF318, ZNF32, ZNF326, ZNF362, ZNF507, ZNF532, ZNF576, ZNF583, ZNF596, ZNF639, ZRANB1, ZW10
